Gene lists read by software from the paper's tables and supplementary files (Rummagene). Names were converted to human gene symbols, whatever the organism studied; row order is not kept.

Genes (14): CRYGS, CRYAA, CRYBA1, BFSP2, CRYAB, CRYBB1, CRYBA4, GJA8, CRYBB2, MIP, KRT12, LIM2, CRYBB3, BFSP1
Column: genes-14-02018.nxml--Gene_of_Marsupial_Exons_of_Afrothere_Exons

Paper: PMC10671557
